Source: Rummagene, which extracts columns of genes from supplementary tables. Genes are given as human symbols even where the study used another organism, and not in the table's order.

Genes (2400): LEP, NCCRP1, CADM1, PMS2, PRG2, AFF3, SUGCT, PKHD1, NMI, GJA4, PPP5C, STAG1, NAV3, ASGR1, MCL1, SLC44A2, GZMH, ERGIC1, SEZ6L, CXXC1, MMRN1, ANG, HLA-A, FAM234A, KRT71, CHST11, RORA, CTSH, CX3CL1, SMOC2, TTC7A, MITF, FBRSL1, TCEA3, RIPOR2, COL6A2, EGFLAM, CYP2A6, KRT14, SHLD2, VIT, CLGN, GNS, P2RX5, GPBP1, ERLIN1, RHBDF1, RAP1GAP2, MERTK, ECHS1, MCAM, VWA5B2, CSF1R, ADIRF, ERBB3, EDAR, SLC33A1, IL5RA, SERPINA9, NUGGC, TMEM131L, H2BC3, AMN, PDIA5, PANX1, SEMA3D, CFH, COMT, GALNT7, ATP6V1C2, RBP5, VSIR, VN1R5, CSF1, GYG1, AMPD1, KNG1, TBX10, DPEP2, CNTNAP3, BCHE, TOR1B, AFF2, ZFHX3, TNFAIP2, ANGPTL8, PARD6G, DIPK2B, GLG1, ZNF606, CCL15, NRG1, MOCS1, HMHB1, C1GALT1, C11orf97, ABCA7, ZNF343, ADA, TPMT, PRR5L, SEC24B, SLCO5A1, MBL2, GRK5, ATP8B1, FLT3LG, GSDME, PRRC1, SERPINC1, TC2N, PGC, PSMG3, NFASC, SLC39A14, ENPP2, MMP14, HNRNPAB, TCL1B, PAK2, MYB, CD300C, RAB44, CDH17, MPG, HS6ST1, CD79B, CORIN, CLEC4G, CEP95, SLC17A4, SETX, MLXIP, NRBF2, CLIC6, DMD, HHLA2, SLCO1B3, DOCK10, PGAP4, NIBAN3, CAV2, RAB30, CD59, VIPR1, PLIN3, CAVIN4, HLA-DPA1, CDH5, RHBDF2, MEPE, H6PD, MTARC1, GPC5, MYBPC3, SCGB1A1, MEP1A, CTRB1, SLC9A7, HOXD10, CLVS1, CILP, CCDC68, ASAH1, COL9A3, SOS2, EVI5, PDE10A, MTDH, IRF3, LPIN3, NCF2, ERN1, GALC, MMP25, REPS2, TF, CRELD1, CPA1, PIGT, RCOR3, GAPDHS, TFEB, GLMP, MASP2, APP, IL17RB, ATXN1, BRMS1, MORC3, PMAIP1, SLC35F3, ANK1, MEGF9, CD207, SYNE2, CLEC4M, ST14, SOAT2, FGFR4, POU2F3, MGAM, QSER1, ADRB1, ETS1, SLC18A1, PTPRH, SDC3, ZBTB38, XYLT1, GALNT6, ADAM17, MUC2, CCT3, IL15RA, FBN1, RPL31, PXK, HOXA5, HRG, SCGB3A1, CD300A, F2R, CSRNP1, TNFSF8, ART3, ABCC4, CELA2B, RNF168, BMP1, SEMA4B, GORAB, NR1H4, SCHIP1, ZNF236, MAGED1, SYNPR, STAB1, MEAK7, NUBP2, ADAM33, MAN2B2, SPIN3, MTHFD2L, KDM4B, ZEB1, MMP3, JAZF1, CCDC136, LYRM4, C10orf67, TNN, SLC1A2, BMPR1B, POFUT3, PLEKHO2, A1CF, EPDR1, MFSD12, CKAP5, CAPRIN2, BOC, GSAP, FABP4, CLEC7A, TNR, PPARG, ABLIM3, NEUROG3, HRC, MAP3K5, CAPN1, DCDC1, DNPEP, COL15A1, ROBO2, PRSS27, NIPSNAP2, CD300LF, VIPR2, CD27, SMARCB1, VPS26A, PLG, GPRC5A, ABCA8, ZNF804B, NELL2, LZTS2, KLRB1, EYA1, ST3GAL1, PLCE1, FSTL1, MYOC, KLK11, VSIG4, WFIKKN2, KLK14, TNF, ZNF93, ASGR2, BIK, SNAPC4, LIN28A, MS4A7, CDH3, ACKR2, TGIF1, CD248, FUCA2, ADAMTS1, DRC2, CAPS, GRIN2B, APOD, SLC30A1, LBP, MEGF10, PLVAP, ALS2, SPINT2, BSG, ANXA9, FXYD5, CARD11, LTBP4, JAK1, EEA1, CFB, FAR2, APBA1, ELK3, CLEC1A, AREG, FLRT2, ZMIZ1, FAS, STK35, PRR4, TLE4, LAMP2, CD274, TBC1D8, URAD, CPN2, PLOD1, PRKAG2, ETV5, MAP2, CRADD, PIEZO2, TMPPE, MYH9, CHGA, ZNF462, C1GALT1C1, AKNA, GRPEL1, CLTRN, CKAP4, NDUFAF6, TNFRSF11A, FYCO1, ACVR1C, TSPAN33, GNPDA1, NPEPL1, ZNF335, CRTAC1, AFMID, TMPRSS2, HMMR, VWC2, NFIA, TGDS, GRHL2, TXNDC11, MUC12, CYB5A, PKD2, SFRP1, TMEM135, PUM1, NHERF1, PGAP6, PAMR1, ANGPTL4, SKIDA1, ACCS, RMI2, ACAA1, ENOSF1, LECT2, PSRC1, RGL1, ATP8B4, ACTN3, TSHR, ZNF791, LYAR, EHD3, SEC23A, C1orf56, IKZF2, PGBDF, TSHZ2, CFP, FCN2, GC, TLK2, CLU, PDGFRB, SLC45A3, EFEMP1, CEP83, PCSK1, CNTN3, ZNF675, PCYOX1, FGD3, IQGAP2, RAB38, SSC5D, ACSL5, RNASET2, RUNX1, ANPEP, SCARB2, SLC2A4, NR1D2, SERPINB8, GFRA1, APOL6, GRHL1, NCS1, HLA-E, FEZ2, BMAL1, CXADR, KCNT2, BAK1, MFGE8, COMMD8, ZFP36L1, SLC25A26, MAPKBP1, LGALS3BP, PDZRN3, KIF3C, MSR1, CCDC9, TRIM15, AMOTL1, GZMB, PKP3, RAPGEF3, PGLYRP2, PTPRM, SEL1L, ZBTB1, KLF13, PMFBP1, SLC23A2, TSPAN32, ZNF490, SIGLEC6, CNTN5, PRG3, HIGD1B, ACP6, PARVA, REEP6, GGH, HLA-DMA, ANOS1, SKAP2, ACTR2, MC2R, MMP26, IRF8, THADA, NECTIN2, PON3, CCND3, ADGRB3, PRELP, SAMHD1, CHSY1, ZFP90, KLK4, AXL, ESRRG, EPAS1, CASZ1, ANXA5, MECOM, AP1B1, EYA4, SLC7A5, DGKK, UVRAG, SIGLEC7, MATN2, CLCA2, RNASE6, ASS1, NID1, NPEPPS, CHST13, SLC35D2, MLLT1, LYPD3, CIAO2A, BPIFA2, MAN1A1, IFITM2, HAVCR1, AQP12B, FAM131C, PARD3B, PLCB1, BRD8, ITGAE, PLEKHG1, FMO3, MEF2C, C3orf85, SPMAP2L, PLAT, ITPK1, SLC39A4, HYAL1, ATAD3B, TSPYL1, RBBP6, FCAR, WIPI1, CHST9, ARIH2, NOTCH4, IGF1R, ZNF274, DMTN, SCARA5, CPS1, PRB3, NFKBIL1, BST1, PRKAR1A, MCPH1, ST8SIA2, BNIP3L, TWSG1, DSG2, DPT, OBP2B, LRP1, PDX1, CETP, MICAL3, PDE4A, LRRK1, FBP1, PEX19, FGFR2, FOXP2, SP100, FOSL1, MAPKAP1, ENPP6, TOX3, TREML2, SYN2, CARS1, RPTOR, TPSB2, SLC2A9, NOX4, CD200R1, ZNF28, CEACAM6, ZNF334, MYRFL, GREB1, SERPINI2, ADCY5, OR5T3, CD300LG, ARHGAP26, MRPL48, FCRL2, RFX2, QTGAL, PROC, FCAMR, ICAM4, RNLS, AKT3, LY86, CXCR5, ACOXL, TFRC, ARSA, ALDH1A2, TFF2, XKR6, CXCR4, PKD2L1, BCL2A1, AFP, TTI2, KHNYN, COLEC10, GPLD1, TCN2, MGAT3, SPIDR, RAB5C, RND2, UNK, STARD5, XG, CCL16, IRF6, TMC8, RRBP1, IFNGR2, CES2, MMP7, FGB, GHRL, MALRD1, GOLIM4, SYN3, TUBG1, FASTKD2, LTBP1, FGD5, ERAP1, CHEK2, TSLIG2, C1QTNF1, DEFA6, PRRT1, CDON, NBPF10, LIN54, SERPINA1, TMEM120B, FZR1, CD99L2, RAP1GAP, DBH, ONECUT2, C1QL2, SAMD3, CEACAM5, C6orf58, CHMP6, SPOCK1, CCL14, SCNN1G, MS4A2, TP73, ZC3HAV1, MMP13, STT3B, ADA2, OPRL1, ADGRG1, FMN2, COLEC12, ATP4A, ITGBL1, SLFN12, HNRNPM, HEPACAM2, IL4R, CBL, PARVB, GOSR2, ADAM9, PIGR, RAD18, SMAD3, ABCA6, ATXN7, ZNF57, MASP1, TRABD, CRYBB2, NUS1, MYCBP, COL4A1, ZNF358, ORM1, ASXL1, F10, SDC4, RELT, OLFM4, NOS3, COL18A1, NINJ2, CCDC121, RIN3, GLIS3, HKDC1, IGFBP3, ENTPD6, JAG1, UAP1, ZNF543, SHARPIN, POLR2E, CDH1, KRT8, MAP3K13, C19orf12, LILRA5, CRTC1, NREP, HNF4A, PCDHB9, SOD3, TFAP2B, FABP6, KAT2B, FCRL6, IQSEC1, MAML1, B3GNT3, ZNF592, RNASE10, ST6GAL1, IFNG, FPR3, ZNF799, SHBG, GFI1B, POF1B, TRIM29, CST5, CHRD, CCL25, CSGALNACT1, TMEM80, IKZF1, TRIM40, VNN2, ACAN, KIZ, TNFRSF10B, SULT2A1, MYOM3, ITGB6, PMF1, ZNF778, ADAMTSL2, CLIC5, FCER2, SPECC1L, AXIN1, GRAMD1B, GM2A, RAB4B, ZBTB26, MAPKAPK2, B4GALT4, GCNT2, ESR1, SCG3, DPP6, SPDYC, RIPOR3, GAL3ST2, TLE1, GPAM, NELL1, BPIFB1, PALLD, AK3, DAAM1, ZBTB20, CCDC50, ASCC3, STX7, KLRD1, ZNF439, MGLL, SLC31A1, RIMKLB, ERG, SERPINE2, ST3GAL4, SYSRN, ANKRD53, MORN1, UMAD1, HMBS, PZP, CDNF, NUDT14, APOF, ACAD8, TCOF1, SRP14, CTBS, USP34, CALCOCO2, CCDC150, FAM8A1, COL25A1, GMDS, EDN1, ELF5, ZNF800, ITGA4, B4GALT1, NBEAL1, USHBP1, HNF1B, CDA, EMP3, SIX5, ZMYM6, SPINK2, CSPG4, PXYLP1, CTSL, CPA3, CSF3R, LRRC25, PIK3C2B, SP110, SORCS2, STT3A, GLT8D2, CNDP1, PREP, ATF7IP2, GCSAML, MPO, SMARCA4, TCF3, WDR81, CRBN, IGSF21, JCAD, DKKL1, KCNAB1, ITIH2, PYY, ATF1, CRTAP, TERT, GIMAP4, NAB2, THBD, ADAM23, MAMDC4, LGR4, ACOT8, MELTF, NPTXR, CHL1, GDNF, CHD7, NTRK2, CTSC, TSPAN3, FRAT2, INSR, MICOS10, CEACAM21, SCAF8, STRA6, PTEN, ITPR1, YY1AP1, INS, CDC42BPA, NPY4R, GPRC5C, SIAH1, CDKN3, IAH1, PCSK5, BSPRY, NYNRIN, PAX8, MRC2, AHI1, KCNN4, TIGIT, OMA1, CD86, SIAE, GALNT2, FCN3, CAMKK1, MSMO1, LSP1, LVRN, B3GALT5, BAIAP2L1, AFG2A, ECE1, CEP41, IGF2BP2, MIA2, WNT3, BACE2, AGR2, PDGFRA, HMGA2, PSMD1, SSU72, CCDC40, MAG, PHLDA3, TXLNG, ARHGEF16, ADGRD1, MAST2, ZBTB7B, CFI, MANBA, DAB2, CPN1, CD163, GPR39, GNG12, CFAP57, LPO, BCO2, CRYM, CA14, RORC, GGT1, PRRT1B, ASAH2, TM9SF2, JAM3, CLDN12, ARHGAP10, TAF1B, RERE, ACY1, ITM2B, CRYBG1, ITM2C, SLC22A1, CA4, SCPEP1, SP1, CPA5, HLF, FER1L6, TYRO3, SSC4D, CA6, CABP2, DLX3, RESF1, TPST2, CHST3, CTSZ, KALRN, B3GNT6, OPTC, ELL2, ZNF665, RAI14, TNFSF9, MUC13, ACVR1B, BTC, SEPTIN11, FGFBP2, ARSG, NEO1, COBLL1, BTD, PSD3, DMP1, POLB, B3GALNT1, SLC8A1, SIRPB1, CROCC2, DSTYK, TEK, SEC14L2, SERPINA4, MME, PON1, EPO, HPN, RNF149, NAV2, NIPAL1, SPINK1, FAM171A2, SLC30A7, ITPKB, RETREG2, CLDN1, CHD9, LRP1B, EPHB6, ABCC6, CCDC170, FAM117B, MXRA8, ARHGAP40, MMP10, HLA-DRB1, OR5B21, NCBP2AS2, SEC16B, COG5, HSPA6, RECK, CLIC4, EXOC2, SPRED2, SUN5, RGMA, DLG4, PRRX1, APBB1IP, IL12RB1, DNAJC17, SIGIRR, UPB1, IPO13, HLA-B, PACC1, SLC19A1, PM20D1, ABTB1, C2CD2L, PGS1, NOTCH2, TFF3, PLA2G2A, RFX6, PLA2G12B, PWP2, ESS2, RBM45, TNFSF10, CLEC1B, CHPT1, CACNA2D3, NCKAP5, NRIP1, HYAL3, TPSG1, SELP, MAP2K6, BAD, KLK8, PALM2AKAP2, MARCO, STX2, REPS1, ZNF566, TM2D2, DOK7, BCAT1, PRKAR1B, PGAP1, USP50, MXD1, ETV6, GSK3B, ARL8B, GHITM, ZNF691, PRKAG3, TNFSF14, SUMF1, NFIX, INSL5, WWOX, STAB2, FBXO22, ZNF587, FAM117A, THRB, FCRLA, EPS8L2, NSD1, CD72, ADAM22, IMPA1, ENTPD5, TFG, LY9, CMTM7, KIR2DS4, CDT1, SMIM20, ST3GAL6, PDCD1LG2, NCK2, ME3, PTPRB, GFAP, CLCNKB, CPE, PODXL, RGS12, KIF2C, CCDC125, TGFBI, ZNF765, VSTM4, SDF4, PRDM11, BCL2, ZFPM2, KIAA0040, PSEN2, MYBPC2, NOTCH1, PTPRC, FAM47E, RIDA, STXBP6, MOSMO, LPA, CHAD, ZNF585B, SPIC, ZBTB16, LCN15, LMF1, TCHH, SLC26A1, TBXAS1, TACSTD2, CDKL4, NID2, COMMD1, C4BPA, FABP1, GSN, TMPRSS6, THOC6, SERPINA6, P4HA1, WDR72, NR5A1, XYLT2, FES, VSIG10, NPIPB2, ZBTB25, CPA2, SRSF4, SLC25A37, AQP8, SLC67A2, VSIG1, GREB1L, RSPO1, ROR2, NR1I2, GSR, USP43, TBCD, AKT1, NCAM2, CD1C, DIS3L2, APIP, LIPC, C11orf65, DNAJC10, CD14, NUMA1, ZNF808, FHIP1A, IFITM3, ITGB8, ZNF292, MAP3K4, ENPP7, GFI1, NEU3, SFTPB, LCP1, ARL15, TP53, TNXB, ICOSLG, LEPR, CYBRD1, LRRK2, TCF7L1, NFIC, MEIS2, CPM, KIR3DL1, SPINT3, KCNB1, SUMF2, EREG, RIC1, SUSD6, COMMD4, ZNF506, CIT, TXNDC5, NOP2, CAPG, PLPP3, TCN1, BBS9, WFDC2, MKLN1, KCNMA1, GALNS, PSKH1, UXS1, NLRC5, TBC1D5, CMBL, MACROD2, IL10RA, CFAP263, DSE, PLAU, ECHDC3, XRCC1, MAML2, DACH1, CDH2, ITPR2, S100A11, FGA, EDIL3, MAD1L1, LRP10, PSAP, SIRAL2, FNDC3B, AMPD3, PTPRS, KLRF1, VRK2, SCN4B, CDK13, LILRB4, SLC4A1, OAF, DEFA3, CGAS, ESAM, ICAM1, SLC39A5, ICAM2, RAB23, ENPP5, ADAMTS13, DGKG, ABO, IL13RA1, ACP5, MUC5AC, GNAL, FAM13A, CUX1, SCAMP1, DIPK1A, SMS, NRCAM, LIMK2, ARHGAP15, DERL2, SMLR1, MEF2B, ZNF704, DYSF, UBE2J1, PNPLA3, KEL, CXCL6, CDK18, CHST1, SLC39A11, SEPTIN5, IL33R, TENT5C, CCL21, GRID2IP, NKX2-3, RIMS2, PFKP, ALDH3B1, BEND3, RGS6, DCXR, PTPRR, PRDM5, NTRK3, KCNK6, CCL1, ADIPOQ, DACH2, XCL2, CTSV, IFNAR2, RAB40C, GOLT1B, CLMP, CFD, ITGA1, PDILT, OSMR, TEX11, LPCAT2, SPP1, CCDC80, ZFAND2A, HLA-DPB1, SERPINA5, CD276, ERBB2, SGTA, UHRF2, CMKLR1, FANCA, OAS1, ARHGAP22, CPXM2, MYOM2, FSHR, FAM3D, IL38, LPCAT1, AUTS2, PPBP, CD244, DPF3, ADAMTS8, TPR, MCTP2, CLC, EXTL1, CENPF, CD7, C11orf21, OTOGL, CREG1, TYK2, DNMT3A, A4GALT, COLGALT1, APOLD1, RUVBL2, RSPO3, HSD17B14, LAMA4, ADGRL2, FGR, PCSK6, SPARCL1, CCL18, ITGA11, NEDD4L, ADAMTS15, COL11A1, MAML3, ANXA10, MEIS1, CD33, HTD2, LILRA2, ITGA7, CLPSL1, RAF1, TMEM205, TTN, STXBP5, AFF1, MEGF8, APOB, CD36, LMO1, ZNF618, CLASRP, AKR7A3, CACNG1, ZBTB7C, EPPK1, CLEC12A, PIK3R3, A2M, CD226, VPS13C, TBL1XR1, KRT1, ACVRL1, CYP3A7, ABCC1, FGGY, ZFAT, ZHX3, YBX3, NFKB1, DCUN1D4, TOX, PRDM16, MLIP, LRRC66, FBXO21, DEFA1, EPHX1, TNFRSF13B, IGSF1, LAMB4, CEMIP, TENT5A, MXI1, ETFA, YWHAB, RPS14, POU6F2, PDGFA, FLT1, MDGA1, EDEM1, FOSL2, KDELR2, FABP3, MSI2, CPED1, PERP, TYW2, CENPP, CCN4, SHANK1, NAGPA, SMC6, TP63, PLXDC2, ITGAV, HMOX1, ALDH3A1, NLRC4, SELL, ENDOG, PML, ASPHD1, TRIT1, ATF6B, MFSD6, NOD1, HDGFL2, RPRD2, LAMC3, DMBT1, COL4A4, MAN1A2, CD163L1, AGT, SMARCD3, KSR1, GLA, F5, SUSD4, UBE2H, REST, PCBP3, EPHA4, CCDC61, CD38, SRL, PCSK9, HSPBP1, VGLL4, DLC1, ACYP2, SLC25A11, DSCAM, TOX2, SEC11C, WDR27, ICAM3, LMTK3, CDHR4, BCORL1, QSOX1, PRDM15, PALD1, TNFRSF10A, SARS2, CDK6, PLB1, HEPH, MAPK7, PEAR1, CYB5B, TNS3, SLC9A9, CD200, EBF1, C4B, CBFA2T3, CD34, GALNT15, CLCN5, GALNT10, ESPNL, WWTR1, PROS1, SUSD3, BANK1, ATP2C2, ELN, IL1R1, SMAD5, HLA-C, TMEM171, FADS6, IFNL1, DPP8, ADGRL4, SPON1, PIR, GAB2, PPP1R36, TRIM58, ARHGEF3, CKM, RTN4, ODF1, ZNF219, NRTN, ZNF268, TMPRSS3, GUCA2A, NIBAN1, CTSB, GAL3ST4, TMEM64, C3, SLIT3, AOC3, MUSK, KLKB1, BIN1, ITIH4, KLK12, PALM, TET2, GFUS, SAE1, LIPK, EHBP1, RAD51B, HNF1A, IGFBPL1, CD82, ADGRL3, PLA2R1, ANKS3, SH2D4B, RPAP2, F3, PDCD11, EXO1, DCTPP1, CX3CR1, NTF3, KLB, LTBP3, PLCL1, BORCS5, TMEM87B, IGFBP7, ADAMTSL1, BCL11A, KLK7, PID1, LYSET, TNFRSF10C, LRIG1, S100A13, STARD3NL, CPNE5, CAST, IGSF8, PHLDB1, ZC3H12C, UBE3C, RUNX3, CEP120, SIL1, ANKRD28, MAX, CPZ, PLAGL1, THAP3, CLEC4C, EMCN, SPATA13, EFCAB11, FLT3, KRT83, TFCP2L1, APOL1, FBLN2, JDP2, FCHO1, FAM53B, IFIH1, CD74, PTPN7, FUT1, CCR1, WAC, SEPTIN8, KLF7, IRF5, PHYKPL, TDRD9, F13A1, SNX8, CXCL12, GSE1, GPA33, SCD5, DEFB1, NR1D1, KLHL23, NXPE1, SLC51A, ANO5, HJV, ID4, SYNGR1, VSNL1, SERPINA12, HYOU1, LRRC71, FANCB, DNASE1L3, PXN, NDUFS2, SKAP1, JADE2, CD302, CR1, LMNB2, SLC15A3, CAT, ATXN7L1, ACO1, KLK3, ZNF160, TG, MILR1, ENPP4, LY6G5B, CRELD2, MGA, LPP, HMCN2, ABCA1, MC1R, SDK2, USF1, MDGA2, CES1, CYP26C1, PTPN22, NPC2, ALCAM, PTMS, FTO, CA5A, AMZ1, TRPS1, PAPLN, CD53, HPX, INSL3, CPB1, BSN, ZNF628, NPAS2, AGER, HAS1, FOXN3, BCAM, S100Z, AHNAK, NFKBIA, SLC38A3, NBL1, TMEM181, TPPP, CD8A, RASGRP3, ATRN, PRODH, MSL2, TSPAN14, EYA2, PDE8A, VEGFA, TMEM8B, PLCG2, COLEC11, MYL3, ZNF366, AHRR, ANKS6, TENM2, FKBP5, LTBR, OR5B2, MICA, PPA1, UBD, SELPLG, CRTAM, ADGRV1, CD109, RAI1, SLC25A21, SSBP3, SLC8A3, C1S, NRP1, CACNA1S, ADGRG7, L1CAM, TTLL11, C7, SIMC1, SERPINI1, CCL22, SBNO2, SP7, TRPV3, ALB, SHLD1, EML1, TEX101, KY, PXDNL, ZNF611, EIF2AK3, CST1, GPIHBP1, ATG7, RHCG, MTUS1, PLXDC1, SCRN1, IFIT3, BUD13, HLA-DQA1, GCNT4, VCAM1, ITGB2, SMPD1, IGFBP4, SORBS1, PGA3, CPQ, FGFBP3, BCL6, NCOR2, CREBL2, PNLIPRP2, FDFT1, ARID5B, TRAP1, ERI1, EGLN3, TXLNB, TCF4, ZBTB39, SHB, CEACAM20, MTA1, ZDHHC20, MGAT5, S100A9, MSMB, GALNT14, OXT, TINAGL1, ATP13A2, SH3TC2, SIRPA, NPPB, ACTG1, SOX6, POLR2A, ARHGAP45, GBF1, FAM227A, PLSCR1, CPVL, SYMPK, WARS1, PLLP, SPPL2A, ZDHHC6, RBM6, JAK3, LAMB1, NOS1, RARB, FCGR2A, PARN, BOD1L2, LZIC, PVR, TPCN2, CPXM1, CASR, TMEFF1, ZCCHC24, UTF1, MGAT1, CLPTM1L, SEM1, YAP1, CFAP20DC, TTC39B, CSF2, CYTL1, ZBTB35, CCDC146, CLEC10A, CREB5, IFNLR1, IL1R2, TFAM, RCOR1, SYT14, SLITRK6, MDM4, SDCCAG8, C9orf72, SPTY2D1, CHD1, BRD3, SPON2, RUMY3, ADAMTSL5, POU2AF1, NAGA, DNM3, SNX31, NTSR1, ST6GALNAC2, MET, BCAR1, ARSB, NR2F6, VPS13B, TNFSF13, SCARB1, RLN1, CLSTN2, B4GALNT2, NCLN, ITPR3, ADH1B, CD40LG, JARID2, TSPAN15, RCL1, KCNQ1, FLI1, EFHD1, EGFR, NFATC1, MAN2A2, GKN2, IFNAR1, ADAM8, DUSP29, FLG, GIP, LTA, ALDH2, PRORP, KLK9, ST8SIA4, CARD8, FAM20C, LGALS7, DSG3, SDK1, CEBPE, VAV3, KIRREL3, CHI3L1, ITGA2, PDE3A, QPCT, CTSO, CAPN13, ZFPM1, SHROOM3, SLC39A12, PBX1, TTC21B, CELF2, LRMDA, MBNL1, TSPAN9, STK10, TMPRSS15, PEBP4, CTSF, IL7R, PON2, SVEP1, SPRED1, ZNF563, C10orf71, TNIP1, SFRP2, SYCP3, NECTIN4, TMEM231, RAD50, EFHC1, GPR35, MPPED2, TCF20, LY96, MYPN, FUT9, SLFN12L, CLEC4A, NUCB2, RBP1, P2RY2, L3MBTL3, TNFRSF1A, BNC2, NOL4L, MLXIPL, INSL4, FGF2, PAX3, ADAM12, AMBP, PCGF3, GJB2, NXPH3, TLR4, NEIL2, PROB1, PROK1, ST3GAL5, IL31RA, KIR2DL3, MAPK13, LEFTY1, PLA2G3, RNPEPL1, B3GALT1, PPP1R16A, GPC1, NHLRC3, PTH1R, UBASH3B, CRNN, PRUNE2, TTF2, TBX1, PROM1, SELE, SCRG1, GPNMB, PI16, CERKL, F12, SLC41A1, FGF23, PDE4DIP, VCAN, DLL1, POC1B, ZNF740, ABCA2, GALNT18, HRURF, MAN1C1, B3GLCT, CES3, CYFIP2, HK1, TNFRSF19, NCOA6, COL28A1, EPHA1, POLR2H, STAT4, GASK1A, CABIN1, C8B, BPIFB4, ENPEP, SPINT1, OTP, DGCR2, FAM3B, FRK, SERPINE1, CYP2W1, GAREM1, HSF2BP, MRE11, CLDN4, EXOSC7, KRT5, PROM2, WSCD2, CDYL2, EBF2, HS6ST2, COQ7, RASA2, PRTG, CABLES1, G3BP1, REG3G, SULF2, ACE, AMY2B, CHN2, ZNF333, PRKD1, EBPL, GSTM1, BCL2L15, ANXA6, IL2RB, SORD, SHISA5, LPL, PHF20L1, PAM, CD55, TGFBR3, TSPAN7, CR1L, VPS4B, LIME1, C19orf33, PLAUR, COL6A3, TIE1, SLC7A6, PTN, FCRL5, HIVEP2, ABCB10, C9, PADI2, BANP, B4GALNT3, FUT3, NAT16, NOSTRIN, CA12, PRTN3, SLC10A2, EPX, MFRP, LMAN1, KRT4, DFFA, TNFRSF21, LY75, LILRB5, ARHGAP24, CD6, ALG12, NDFIP1, COL24A1, RFLNA, CDKAL1, FAM114A2, CARD10, EDDM3B, IRAG2, MRPS15, SLC22A23, RUFY2, PIK3AP1, H2AZ2, ACKR1, STING1, TXNDC15, PEPD, FOXP1, MYH7, IRF4, RGS17, HAPLN1, LAPTM4B, FHOD3, LDB2, ABCG5, MTO1, SLC38A5, B3GNT7, TTR, PLXNB2, SH3PXD2A, AKAP6, RRM2, GNB1L, HGFAC, FPR1, IRF7, CCL8, XCR1, TAOK1, FCGRT, COMP, TNFAIP6, SUOX, SERPINA11, TPP1, SHC2, IGF2R, ZNF827, USP28, FBXO44, EPS15L1, TASP1, TNFSF12, KIT, SLC25A16, SLC35F6, CCSER1, GIPC2, BLNK, SEMA6B, CD320, NPHS1, FGF21, SETBP1, ZNF710, LTA4H, TSBP1, NINJ1, ECRG4, BCL7A, NFILZ, VWF, DPY19L1, B3GNT9, GATA4, STOX1, INPP5F, RAB11FIP3, PTGR1, TMEM260, SMIM14, SIM2, CTLA4, CACNB2, SLCO1B1, ZNF888, SMG6, PDE11A, FOXO1, GP1BA, DIPK1C, UROD, GP2, DIAPH1, LGALS9, WFDC1, NEK10, CTRC, EXOC3L4, RBM47, CMKLR2, SERPINA2, SLAMF6, NEB, BICC1, SEL1L3, PPARGC1A, ADAP1, RARRES1, NFE2, FN1, PIK3R5, ALAS1, TNK1, TTI1, STAT1, IFNGR1, CAMTA1, ZC3H18, LIPA, HSPG2, SERPINF1, MMP12, RUNX2, EFNA4, EIF1AD, PDE8B, IL18BP, SLC22A3, CHST12, VASN, MED11, CLCN7, CLSTN3, CAPN9, EYA3, ABCD3, ULK4, SMPDL3A, PROSER2, TPK1, IL22RA1, IL17RE, TPSAB1, C1RL, C2, CHSY3, GALNT5, DCAF5, MYO1G, ARMC9, HBZ, TRAF3IP3, RAD17, RREB1, IDO1, HEG1, LIFR, DNAH11, COL5A1, CGA, IL19, MARCHF2, PDCD1, FRZB, DOK2, AHSG, GALNTL6, PTPRJ, RUNDC1, MANSC1, RAPSN, AHNAK2, IL34, LDLR, SRGN, ANGPTL7, BMP10, EHD4, RNASE1, TMPRSS11E, SPMIP7, SKI, TSPO, NLRP12, ADRB2, IGSF3, NAA50, DSP, GCDH, POMC, OSGIN1, ARNT, CCBE1, CD83, LAPTM5, MS4A12, NEXMIF, UBE2W, ERBB4, ZNF467, KLF3, FAM171B, PIGB, PAX5, CDH13, DPEP1, UGT1A1, BAG3, FAM114A1, SOX5, SETDB2, CD160, TXNRD2, NCAM1, UBALD1, CKAP2L, SLAMF7, IL6R, GNPTAB, SLAMF1, LGR6, CSTB, TCF12, SERPING1, ROBO1, HPSE, LGALS1, ELANE, STN1, TMEM176B, SETD2, KLK15, LAMC1, NCAPD2, AUH, ADAR, CANT1, ARHGAP42, PLEK, BABAM2, LGMN, GOLM1, PODXL2, PIK3R2, TLL1, CBS, PCBD1, KHK, RXRG, LMOD1, ST6GALNAC4, CD48, MRNIP, TLR3, MIPOL1, IFI30, TRERF1, ID2, CPA4, PTGER4, FGL1, GCNT1, TRAM2, SPINK4, PNLIPRP1, ELL, TAF4, ZNF521, SEZ6, TGOLN2, CUX2, HNRNPH2, RBMS3, TMEM106B, SLC45A4, DSC3, DCBLD2, SGSH, TAL1, PSME1, ODAM, COCH, ADGRE5, CMIP, IQGAP1, SLC35B4, PCDH9, ERP44, TBC1D16, F9, TPM4, SMAD7, NTN5, SORBS2, C3AR1, IPO5, LDLRAP1, SLFN14, KRT78, ESYT3, GLT1D1, IL6ST
Column: 44320_2025_158_MOESM15_ESM.xlsx-EV14-Gene_annotation_pQTL

Paper: PMC12672695 (part 3 of 3)
